Source: Rummagene, which extracts columns of genes from supplementary tables. Genes are given as human symbols even where the study used another organism, and not in the table's order.

Genes (6): DNMT3A, KIT, NPM1, NRAS, SF3B1, TET2
Column: media-1.pdf-2-Gene
Caption: sequencing6–8 and CITE-seq (SC RNA plus protein sequencing)9 (Figure 1A). Patient characteristics are in **Supplementary Table 1**

Genes (12): ASXL1, EZH2, FLT3, IDH2, JAK2, KRAS, PTPN11, RUNX1, SRSF2, TP53, U2AF1, WT1
Column: media-1.pdf-3-Gene
Caption: sequencing6–8 and CITE-seq (SC RNA plus protein sequencing)9 (Figure 1A). Patient characteristics are in **Supplementary Table 1**

Genes (12): CHD4, DNTT, ENO1, HMGA1, HNRNPA1, IMPDH2, MACROH2A1, MSI2, PARP1, RPLP0, TRIM28, TUBB
Column: media-1.pdf-7-Unnamed_0; media-1.pdf-8-Unnamed_0; media-1.pdf-9-Unnamed_0
Caption: sequencing6–8 and CITE-seq (SC RNA plus protein sequencing)9 (Figure 1A). Patient characteristics are in **Supplementary Table 1**

Paper: PMC10245585
